Paper: PMC9887025
Gene lists read by software from the paper's tables and supplementary files (Rummagene). Names were converted to human gene symbols, whatever the organism studied; row order is not kept.

Column: fimmu-14-1123244.nxml--Items
Caption: the E3 ligases govern the ubiquitination and degradation of PD-1/PD-L1 in the TME ( **Table 1**)  The E3 ubiquitin ligases regulate PD-1/PD-L1 protein levelsFBXW7FBXO38FBXO22NEDD4c-CblSPOPA20KLHL22
Genes (7): FBXO22, FBXO38, FBXW7, KLHL22, NEDD4, SPOP, TNFAIP3
